Paper: PMC7735754 (part 1 of 5)
Gene lists read by software from the paper's tables and supplementary files (Rummagene). Names were converted to human gene symbols, whatever the organism studied; row order is not kept.

Column: elife-55500-supp2.xlsx-WSN_6HPI-GeneName
Caption: vary at 6 hr (Figure 2a,b; lists of all splicing changes are provided in **Supplementary file 2**)  Splicing changes of host genes in A549 cells infected with influenza A virus A or depleted of hnRNP K.Change in splicing (delta percent spliced isoform or dPSI) for specific spliced junctions are given at 6 and 12 hr post infection with IAV (page 1 and 2, WSN_6HPI and WNS_12HPI), or after depletion of hnRNP K by shRNA (page 3, shHNRNPK)
Genes (744): AARSD1, ABCD4, ABRAXAS1, ACAD8, ACAP3, ACIN1, ACOX1, ACTN1, ACYP1, ADAM15, ADAR, ADCY3, AFG2B, AGAP3, AGER, AGTPBP1, AHCTF1, AHI1, AHNAK, AKR1B10, AKR1B15, AKR1C2, ALDOC, ALKBH1, ALPK2, AMBRA1, ANKMY2, ANKRD10, ANKRD13D, ANKRD28, ANKRD49, ANXA13, AOC3, AOPEP, AP1G1, APOBEC3F, ARGLU1, ARHGAP12, ARL14EP, ARL16, ARL4C, ARPP19, ARRDC2, ASAP1, ASB1, ASIC3, ASNS, ASPHD1, ASXL1, ATF2, ATF7, ATG2B, ATL2, ATMIN, ATP5F1E, ATPAF1, ATXN7L1, AVIL, B4GALT3, B9D2, BAAT, BAG6, BAIAP2L2, BAZ1A, BAZ1B, BAZ2B, BBIP1, BCL2L11, BCL2L12, BCL2L13, BCL2L2-PABPN1, BCL6, BCS1L, BET1L, BICC1, BIN1, BMPR1B, BPTF, BRD1, BRIP1, BRWD1, BSCL2, BTN2A2, C11orf24, C12orf76, C1QTNF6, C1RL, C1orf52, C6orf141, C8orf58, C9orf152, CAB39, CALCOCO1, CAPN15, CARD8, CARMIL2, CASK, CBX4, CCDC106, CCDC14, CCDC74B, CCDC92, CCNL1, CCNT2, CCS, CD44, CDK16, CDK5R1, CDK5RAP2, CEBPZOS, CELF1, CENPN, CENPV, CEP170, CERT1, CFLAR, CHAC2, CHD2, CHD3, CHSY1, CLASP1, CLDND1, CLIP1, CLK1, CLK4, CMC2, CNTNAP3B, COASY, COL27A1, COQ8B, COX11, COX5B, CPEB2, CPNE1, CPT1B, CREB1, CREM, CRTC2, CSNK1E, CSRNP1, CTDSPL2, CTIF, CUEDC1, CUZD1, CWF19L1, CXCL2, CYB561D2, CYLD, CYP4F3, CYTH1, DAPK3, DAZAP1, DCAF10, DCAF7, DCAF8, DDX10, DDX17, DDX3Y, DDX5, DENR, DGKD, DGKE, DGLUCY, DICER1, DMPK, DMTF1, DMXL2, DNAJB6, DNAJC25, DNAJC9, DNTTIP2, DPH5, DPP8, DUSP16, DUSP22, DYRK1B, E2F6, ECHDC2, EEF1D, EFNA3, EFR3A, EHBP1L1, EID2B, EIF2AK2, EIF4A2, EIF4H, EIF5, ELF3, ELMO2, EML3, ENC1, ENDOV, ENTPD6, ENTREP3, EOGT, EPB41L1, EPC1, ERF, ERGIC3, ERI2, ERICH1, ERMP1, ERRFI1, ERVK3-1, ETV5, EXOC2, EXOC7, FAAP20, FADS3, FAM107B, FAM111A, FAM133B, FAM217B, FAM219B, FAM24B, FASTKD4, FBH1, FBL, FBXO22, FBXO38, FBXO9, FBXW10, FBXW10B, FGFR1OP2, FKBP10, FLCN, FLRT3, FMC1-LUC7L2, FNBP4, FNDC3B, FOCAD, FOSL1, FTCDNL1, FUBP1, FUBP3, FXR2, GABPB1, GABRE, GAK, GAS2L1, GATD1, GCA, GCN1, GGCX, GGT1, GINS4, GIT1, GLE1, GLG1, GLI4, GLIS2, GLYR1, GMPR2, GOLGA8B, GOLPH3L, GORAB, GPATCH8, GPBP1, GPCPD1, GPX2, GRAMD1A, GRB7, GSK3A, GSTM4, GTPBP1, GZF1, HAPLN3, HAUS2, HEATR3, HEATR5B, HECTD4, HERC2, HERC4, HGS, HIKESHI, HIPK3, HMGB1, HMGCR, HMGCS1, HMGN2, HNRNPA1, HNRNPA2B1, HNRNPDL, HSD11B1L, HSF2, HSF4, ICE1, IDI1, IDS, IFNAR2, IFNGR2, IL11, IL11RA, IL4R, INCENP, ING3, ING5, INPP5B, INSIG1, INTS10, INTS2, IP6K2, IQCB1, IQSEC2, ISCU, ITGA2B, ITGB3BP, ITGB4, JADE2, JMJD1C, KANSL2, KAT5, KCTD6, KCTD9, KDM3A, KDM6B, KHDC4, KIAA1217, KIF12, KIF1B, KIFC3, KLC1, KLF16, KLF6, KLHL18, KMT2D, KMT2E, KMT5A, KRABD5, KYAT3, L3HYPDH, LARP1B, LARP6, LDLR, LENG8, LETMD1, LHFPL2, LMTK2, LPIN1, LRP10, LRP8, LRR1, LRRC23, LRRC28, LRRC45, LRRFIP1, LRRFIP2, LUC7L3, LURAP1L, LYSMD3, MACF1, MADD, MAFK, MAN2A2, MANBA, MAP3K10, MAP3K20, MAP3K21, MAP4K4, MAP4K5, MAPK12, MAPRE2, MARK2, MARK3, MATCAP2, MATR3, MBD1, MBP, MBTD1, MDK, MECP2, MEF2D, METTL13, METTL26, MFF, MFHAS1, MGAT5B, MGRN1, MIB2, MISP, MLLT10, MNX1, MOAP1, MORF4L2, MPHOSPH9, MRE11, MRM2, MROH6, MRPL35, MRPL50, MSANTD3, MTCL1, MTERF3, MTFR2, MTHFD2L, MTRR, MTSS2, MUC13, MVD, MYEOV, MYO18A, NAB1, NAB2, NADK, NADSYN1, NAPRT, NASP, NBPF3, NCAPD2, NCOA7, NCOR1, NCOR2, NDEL1, NDUFA13, NEK9, NF1, NFE2L2, NFKBIB, NFKBIZ, NINL, NLK, NME4, NMRK1, NPFF, NPIPA1, NR1D2, NR2C1, NR4A1, NRG1, NSD3, NT5C3A, NUCLEOLIN, NUP50, OAS1, OGFOD3, ORMDL1, OSER1, OSMR, OSTM1, OXR1, PALLD, PAN2, PANK1, PARP6, PAXBP1, PCGF5, PCID2, PCM1, PCMTD1, PCMTD2, PCNP, PCNT, PCYT2, PDE10A, PDE8A, PDGFA, PDLIM5, PEX1, PF4, PGAP3, PGP, PHC2, PHF12, PHF14, PHF2, PHF23, PHPT1, PIEZO1, PIGA, PIGF, PIKFYVE, PIP5K1A, PLCG1, PLCXD2, PLOD2, PNISR, PNPLA8, PNRC1, POLB, POLG2, POLR2B, POM121, PPIP5K2, PPM1A, PPP1R18, PPP1R35, PPP1R7, PPP3CB, PPP4R3A, PREP, PRKAG1, PRORP, PROSER2, PRP4K, PRPF3, PRPF39, PRR5, PSME3IP1, PTAR1, PTBP2, PTHLH, PTPN3, PTPN6, PTPRJ, PUF60, PWWP2B, PXN, PYGO2, QRICH1, QSER1, QTRT2, RAB11FIP3, RAB15, RABL2A, RAD1, RALA, RANGRF, RAP1B, RAP1GAP, RASA2, RASSF1, RBM28, RBM39, RBM41, RBM48, RBM5, RBMX, RBSN, RCAN1, RECQL5, REEP4, REPIN1, REV3L, RGL2, RHBDD2, RHOBTB1, RHOQ, RIC8B, RILPL1, RIMKLB, RIMOC1, RIPK4, RLIG1, RNASEK, RNF135, RNF145, RNH1, ROGDI, RPL32, RPL7L1, RPRD1B, RPRD2, RPSA, RSRC2, RSRP1, RTN2, RWDD3, SAMD4B, SBF2, SCD, SCML1, SCO2, SDF2, SDHAF4, SEMA4F, SERTAD3, SESN2, SETD5, SETX, SFPQ, SHLD1, SIK3, SIRT1, SIRT7, SLC25A22, SLC25A26, SLC25A29, SLC25A36, SLC25A37, SLU7, SMAD6, SMC4, SMC6, SNAP25, SNIP1, SNRNP27, SNRNP35, SNRPA, SNX14, SNX4, SOCS4, SP100, SP110, SPACA6, SPAG7, SPART, SPATA6L, SPDL1, SPECC1, SPG7, SPIDR, SPIN1, SPIN2B, SPIN3, SPRED2, SPTBN1, SREBF1, SREK1, SRRM2, SRSF1, SRSF10, SRSF11, SRSF5, SRSF7, SSH2, SSR4, ST3GAL5, ST7L, STAG2, STIL, STIM2, STRN3, STX2, SUGP2, SULT1A4, SUMO1, SUN1, SURF2, SVIL, SYNJ2, SYVN1, TAB3, TAF1D, TAF3, TANK, TAOK2, TARBP2, TBC1D10A, TBC1D10B, TBX3, TCERG1, TCF20, TCFL5, TEAD2, TECR, TEPSIN, THAP5, THUMPD2, TIAL1, TINF2, TM2D2, TMEM107, TMEM11, TMEM156, TMEM168, TMEM248, TMEM268, TMEM91, TMUB2, TNRC6A, TOGARAM1, TP53I11, TPCN1, TPM1, TPM2, TPST1, TRA2A, TRAF2, TRAF4, TRAFD1, TRAPPC10, TRIM11, TRIM13, TRNT1, TROAP, TRPM7, TSEN54, TSLIG2, TTC3, TTC31, TTC33, TUBB2B, TUBB3, U2AF1L4, UBAP2L, UBE2G2, UBE2J2, UBR5, UBTF, UGCG, UNKL, UPF2, USP12, USP36, USP42, UVRAG, VARS2, VEGFA, VEZF1, VHL, VPS29, VTI1A, WARS1, WDR19, WDR20, WDR33, WDR73, WHR1, WNK1, WTAP, WWC3, XPO1, YAE1, YJEFN3, YTHDF1, YY1AP1, ZBTB25, ZBTB38, ZBTB5, ZC3H11A, ZCCHC2, ZDHHC7, ZFP62, ZIC5, ZNF224, ZNF254, ZNF267, ZNF274, ZNF302, ZNF513, ZNF530, ZNF580, ZNF638, ZNF655, ZNF765, ZNF777, ZNF783, ZNF821, ZRANB2, ZSCAN2, ZSCAN32, ZSWIM7, ZSWIM8, ZZZ3

Column: elife-55500-supp2.xlsx-WSN_6HPI-GeneID
Genes (743): AARSD1, ABCD4, ABRAXAS1, ACAD8, ACAP3, ACIN1, ACOX1, ACTN1, ACYP1, ADAM15, ADAR, ADCY3, AFG2B, AGAP3, AGER, AGTPBP1, AHCTF1, AHI1, AHNAK, AKR1B10, AKR1B15, AKR1C2, ALDOC, ALKBH1, ALPK2, AMBRA1, ANKMY2, ANKRD10, ANKRD13D, ANKRD28, ANKRD49, ANXA13, AOC3, AOPEP, AP1G1, APOBEC3F, ARGLU1, ARHGAP12, ARL14EP, ARL16, ARL4C, ARPP19, ARRDC2, ASAP1, ASB1, ASIC3, ASNS, ASPHD1, ASXL1, ATF2, ATF7, ATG2B, ATL2, ATMIN, ATP5F1E, ATPAF1, ATXN7L1, AVIL, B4GALT3, B9D2, BAAT, BAG6, BAIAP2L2, BAZ1A, BAZ1B, BAZ2B, BBIP1, BCL2L11, BCL2L12, BCL2L13, BCL2L2-PABPN1, BCL6, BCS1L, BET1L, BICC1, BIN1, BMPR1B, BPTF, BRD1, BRIP1, BRWD1, BSCL2, BTN2A2, C11orf24, C12orf76, C1QTNF6, C1RL, C1orf52, C6orf141, C8orf58, C9orf152, CAB39, CALCOCO1, CAPN15, CARD8, CARMIL2, CASK, CBX4, CCDC106, CCDC14, CCDC74B, CCDC92, CCNL1, CCNT2, CCS, CD44, CDK16, CDK5R1, CDK5RAP2, CEBPZOS, CELF1, CENPN, CENPV, CEP170, CERT1, CFLAR, CHAC2, CHD2, CHD3, CHSY1, CLASP1, CLDND1, CLIP1, CLK1, CLK4, CMC2, CNTNAP3B, COASY, COL27A1, COQ8B, COX11, COX5B, CPEB2, CPNE1, CPT1B, CREB1, CREM, CRTC2, CSNK1E, CSRNP1, CTDSPL2, CTIF, CUEDC1, CUZD1, CWF19L1, CXCL2, CYB561D2, CYLD, CYP4F3, CYTH1, DAPK3, DAZAP1, DCAF10, DCAF7, DCAF8, DDX10, DDX17, DDX3Y, DDX5, DENR, DGKD, DGKE, DGLUCY, DICER1, DMPK, DMTF1, DMXL2, DNAJB6, DNAJC25, DNAJC9, DNTTIP2, DPH5, DPP8, DUSP16, DUSP22, DYRK1B, E2F6, ECHDC2, EEF1D, EFNA3, EFR3A, EHBP1L1, EID2B, EIF2AK2, EIF4A2, EIF4H, EIF5, ELF3, ELMO2, EML3, ENC1, ENDOV, ENTPD6, ENTREP3, EOGT, EPB41L1, EPC1, ERF, ERGIC3, ERI2, ERICH1, ERMP1, ERRFI1, ERVK3-1, ETV5, EXOC2, EXOC7, FAAP20, FADS3, FAM107B, FAM111A, FAM133B, FAM217B, FAM219B, FAM24B, FASTKD4, FBH1, FBL, FBXO22, FBXO38, FBXO9, FBXW10, FBXW10B, FGFR1OP2, FKBP10, FLCN, FLRT3, FNBP4, FNDC3B, FOCAD, FOSL1, FTCDNL1, FUBP1, FUBP3, FXR2, GABPB1, GABRE, GAK, GAS2L1, GATD1, GCA, GCN1, GGCX, GGT1, GINS4, GIT1, GLE1, GLG1, GLI4, GLIS2, GLYR1, GMPR2, GOLGA8B, GOLPH3L, GORAB, GPATCH8, GPBP1, GPCPD1, GPX2, GRAMD1A, GRB7, GSK3A, GSTM4, GTPBP1, GZF1, HAPLN3, HAUS2, HEATR3, HEATR5B, HECTD4, HERC2, HERC4, HGS, HIKESHI, HIPK3, HMGB1, HMGCR, HMGCS1, HMGN2, HNRNPA1, HNRNPA2B1, HNRNPDL, HSD11B1L, HSF2, HSF4, ICE1, IDI1, IFNAR2, IFNGR2, IL11, IL11RA, IL4R, INCENP, ING3, ING5, INPP5B, INSIG1, INTS10, INTS2, IP6K2, IQCB1, IQSEC2, ISCU, ITGA2B, ITGB3BP, ITGB4, JADE2, JMJD1C, KANSL2, KAT5, KCTD6, KCTD9, KDM3A, KDM6B, KHDC4, KIAA1217, KIF12, KIF1B, KIFC3, KLC1, KLF16, KLF6, KLHL18, KMT2D, KMT2E, KMT5A, KRABD5, KYAT3, L3HYPDH, LARP1B, LARP6, LDLR, LENG8, LETMD1, LHFPL2, LMTK2, LPIN1, LRP10, LRP8, LRR1, LRRC23, LRRC28, LRRC45, LRRFIP1, LRRFIP2, LUC7L2, LUC7L3, LURAP1L, LYSMD3, MACF1, MADD, MAFK, MAN2A2, MANBA, MAP3K10, MAP3K20, MAP3K21, MAP4K4, MAP4K5, MAPK12, MAPRE2, MARK2, MARK3, MATCAP2, MATR3, MBD1, MBP, MBTD1, MDK, MECP2, MEF2D, METTL13, METTL26, MFF, MFHAS1, MGAT5B, MGRN1, MIB2, MISP, MLLT10, MNX1, MOAP1, MORF4L2, MPHOSPH9, MRE11, MRM2, MROH6, MRPL35, MRPL50, MSANTD3, MTCL1, MTERF3, MTFR2, MTHFD2L, MTRR, MTSS2, MUC13, MVD, MYEOV, MYO18A, NAB1, NAB2, NADK, NADSYN1, NAPRT, NASP, NBPF3, NCAPD2, NCOA7, NCOR1, NCOR2, NDEL1, NDUFA13, NEK9, NF1, NFE2L2, NFKBIB, NFKBIZ, NINL, NLK, NME4, NMRK1, NPFF, NPIPA1, NPIPB12, NPIPB13, NR1D2, NR2C1, NR4A1, NRG1, NSD3, NT5C3A, NUCLEOLIN, NUP50, OAS1, OGFOD3, ORMDL1, OSER1, OSMR, OSTM1, OXR1, PALLD, PAN2, PANK1, PARP6, PAXBP1, PCGF5, PCID2, PCM1, PCMTD1, PCMTD2, PCNP, PCNT, PCYT2, PDE8A, PDGFA, PDLIM5, PEX1, PF4, PGAP3, PGP, PHC2, PHF12, PHF14, PHF2, PHF23, PHPT1, PIEZO1, PIGA, PIGF, PIKFYVE, PIP5K1A, PLCG1, PLCXD2, PLOD2, PLSCR3, PNISR, PNPLA8, PNRC1, POLB, POLG2, POLR2B, POM121, PPIP5K2, PPM1A, PPP1R18, PPP1R35, PPP1R7, PPP3CB, PPP4R3A, PREP, PRKAG1, PROSER2, PRP4K, PRPF3, PRPF39, PRR5, PSME3IP1, PTAR1, PTBP2, PTHLH, PTPN3, PTPN6, PTPRJ, PUF60, PWWP2B, PXN, PYGO2, QRICH1, QSER1, QTRT2, RAB11FIP3, RAB15, RABL2A, RAD1, RALA, RANGRF, RAP1B, RAP1GAP, RASA2, RASSF1, RBM28, RBM39, RBM41, RBM48, RBM5, RBMX, RBSN, RCAN1, RECQL5, REEP4, REPIN1, REV3L, RGL2, RHBDD2, RHOBTB1, RHOQ, RIC8B, RILPL1, RIMKLB, RIMOC1, RIPK4, RLIG1, RNASEK, RNF135, RNF145, RNH1, ROGDI, RPL32, RPL7L1, RPRD1B, RPRD2, RPSA, RSRC2, RSRP1, RTN2, RWDD3, SAMD4B, SBF2, SCD, SCML1, SDF2, SDHAF4, SEMA4F, SERTAD3, SESN2, SETD5, SETX, SFPQ, SHLD1, SIK3, SIRT1, SIRT7, SLC25A22, SLC25A26, SLC25A29, SLC25A36, SLC25A37, SLU7, SMAD6, SMC4, SMC6, SNAP25, SNIP1, SNRNP27, SNRNP35, SNRPA, SNX14, SNX4, SOCS4, SP100, SP110, SPACA6, SPAG7, SPART, SPATA6L, SPDL1, SPECC1, SPG7, SPIDR, SPIN1, SPIN2B, SPIN3, SPRED2, SPTBN1, SREBF1, SREK1, SRRM2, SRSF1, SRSF10, SRSF11, SRSF5, SRSF7, SSH2, SSR4, ST3GAL5, ST7L, STAG2, STIL, STIM2, STRN3, STX2, SUGP2, SULT1A4, SUMO1, SUN1, SURF2, SVIL, SYNJ2, SYVN1, TAB3, TAF1D, TAF3, TANK, TAOK2, TARBP2, TBC1D10A, TBC1D10B, TBX3, TCERG1, TCF20, TCFL5, TEAD2, TECR, TEPSIN, THAP5, THUMPD2, TIAL1, TINF2, TM2D2, TMEM107, TMEM11, TMEM156, TMEM168, TMEM248, TMEM268, TMEM91, TMUB2, TNRC6A, TOGARAM1, TP53I11, TPCN1, TPM1, TPM2, TPST1, TRA2A, TRAF2, TRAF4, TRAFD1, TRAPPC10, TRIM11, TRIM13, TRNT1, TROAP, TRPM7, TSEN54, TSLIG2, TTC3, TTC31, TTC33, TUBB2B, TUBB3, U2AF1L4, UBAP2L, UBE2G2, UBE2J2, UBR5, UBTF, UGCG, UNKL, UPF2, USP12, USP36, USP42, UVRAG, VARS2, VEGFA, VEZF1, VHL, VPS29, VTI1A, WARS1, WDR19, WDR20, WDR33, WDR73, WHR1, WNK1, WTAP, WWC3, XPO1, YAE1, YJEFN3, YTHDF1, YY1AP1, ZBTB25, ZBTB38, ZBTB5, ZC3H11A, ZCCHC2, ZDHHC7, ZFP62, ZIC5, ZNF224, ZNF254, ZNF267, ZNF274, ZNF302, ZNF513, ZNF530, ZNF580, ZNF638, ZNF655, ZNF765, ZNF777, ZNF783, ZNF821, ZRANB2, ZSCAN2, ZSCAN32, ZSWIM7, ZSWIM8, ZZZ3

Column: elife-55500-supp2.xlsx-WSN_12HPI-GeneName
Genes (1109): AAR2, ABCB10, ABCD4, ABRAXAS1, ACAD8, ACBD3, ACIN1, ACOX1, ACTN1, ACYP1, ADAMTS10, ADAR, ADCY3, ADGRE5, AEN, AFG2B, AGAP3, AGER, AGPAT5, AGRN, AHCTF1, AKR1B15, AKR1C2, ALDOC, ALKBH1, ALPK2, AMBRA1, AMMECR1L, AMPD2, ANGPTL4, ANKRD10, ANKRD13A, ANKRD13D, ANKRD17, ANKRD27, ANKRD28, ANKRD49, AOC3, AOPEP, AP1G1, AP3D1, APOBEC3F, APPBP2, APPL2, ARGLU1, ARHGAP12, ARID1A, ARID2, ARL14EP, ARMCX6, ARPP19, ARRDC2, ASB1, ASB7, ASNS, ASPHD1, ASXL1, ATF2, ATF7, ATG2B, ATG4A, ATL2, ATMIN, ATOSA, ATOSB, ATP5F1E, ATR, ATRX, ATXN7L1, AVIL, AVL9, AZI2, B4GALT3, B9D2, BAAT, BAIAP2L2, BAZ1A, BAZ1B, BAZ2B, BBIP1, BCCIP, BCL10, BCL2L11, BCL2L12, BCL2L13, BCL2L2-PABPN1, BCL6, BCL7A, BCLAF1, BCS1L, BDKRB2, BET1L, BICC1, BIN1, BIRC2, BIRC6, BMPR1B, BNIP1, BOD1L1, BPTF, BRD1, BRD7, BRD8, BRWD1, BSCL2, BTN2A1, BTN2A2, C11orf24, C1D, C1QTNF6, C1RL, C1orf216, C1orf52, C22orf39, C2CD5, C2orf42, C2orf76, C4orf46, C6orf141, C9orf152, C9orf85, CAAP1, CAB39, CADM4, CAMLG, CAMSAP2, CANT1, CAPN15, CARD8, CARMIL2, CASP3, CASP7, CBX4, CC2D2A, CCDC106, CCDC14, CCDC91, CCDC92, CCHCR1, CCNF, CCNL1, CCNT2, CCP110, CD44, CDC37L1, CDC5L, CDK11A, CDK16, CDK5R1, CDK5RAP2, CEBPZOS, CELF1, CENPN, CENPS-CORT, CENPV, CEP164, CEP41, CEP55, CEPT1, CERT1, CHAC2, CHD1, CHD2, CHD3, CHD9, CHERP, CHM, CHSY1, CIC, CLASP1, CLDND1, CLINT1, CLIP1, CLK1, CLK2, CMC2, CMIP, CNOT2, CNOT8, CNTNAP3, CNTNAP3B, COL27A1, COPRS, COPS3, COX11, COX20, COX5B, CPEB2, CPEB4, CPSF2, CPSF7, CPT2, CRAMP1, CREB1, CREBBP, CREM, CRLS1, CRTC2, CSNK1E, CSNK1G1, CSNK1G3, CSTPP1, CTDSPL2, CTIF, CTNNB1, CUL3, CUL9, CUZD1, CWF19L1, CXCL2, CYB561D2, CYB5D2, CYFIP2, CYLD, CYP4F3, CYRIB, CYTH1, D2HGDH, DAGLB, DAPK3, DAZAP1, DCAF10, DCAF7, DCAKD, DCUN1D4, DDA1, DDX10, DDX23, DDX3Y, DDX5, DDX50, DDX51, DENND10, DENND4C, DENR, DESI2, DGKE, DGKZ, DGLUCY, DHX16, DHX30, DHX57, DIABLO, DICER1, DIDO1, DMAC2L, DMTF1, DMXL2, DNAJB14, DNAJB6, DNAJC25, DNAJC4, DNAJC9, DNTTIP2, DOCK7, DPP8, DTX3, DUSP16, DUSP22, DYNC2LI1, DYRK1B, E2F3, E2F6, EBP, ECHDC2, EDEM3, EEF1AKMT1, EEF1D, EFCAB7, EFNA3, EFR3A, EHMT2, EIF4A2, EIF4E2, EIF4H, EIF5, ELF3, ELK3, ELMO2, ELOVL6, ELP1, EML3, ENC1, ENTREP3, EOGT, EPC1, EPC2, EPHA2, ERBB3, ERBIN, ERCC4, ERF, ERI1, ERI2, ERICH1, ERN1, ERRFI1, ERVK3-1, ESCO1, ETF1, ETV5, EXOC2, EXOC5, FAAP20, FADS3, FAM107B, FAM133B, FAM161A, FAM171B, FAM217B, FAM219B, FAM241A, FAM24B, FANCD2, FARSB, FASTKD4, FBH1, FBXL2, FBXO21, FBXO22, FBXO38, FBXO5, FBXW10B, FBXW11, FCF1, FCHO2, FGFR1OP2, FGFR3, FHIP1B, FIBCD1, FIP1L1, FIZ1, FKBP10, FLCN, FLRT3, FMC1-LUC7L2, FMR1, FNBP1L, FNBP4, FNDC3A, FNDC3B, FNIP1, FOCAD, FOSL1, FOSL2, FOXN2, FRMD8, FRS2, FRYL, FTCDNL1, FUBP1, FUBP3, FXR1, FXR2, G2E3, G3BP2, GABPB1, GABRE, GAS2L1, GATD1, GBF1, GCA, GCC2, GCN1, GEN1, GGCX, GGT1, GINS4, GIT1, GLE1, GLIS2, GLS, GLYR1, GNAI1, GOLGA8B, GOLPH3L, GORAB, GPBP1, GPCPD1, GPN2, GPX2, GRAMD1A, GRB10, GRB7, GSDMB, GSK3A, GSTM4, GTPBP1, GZF1, H2BC5, HAPLN3, HAUS2, HEATR3, HEATR5B, HECTD1, HERC2, HERC4, HGS, HIKESHI, HIP1R, HIPK1, HIPK3, HIRA, HKDC1, HLA-F, HMGB1, HMGCR, HMGCS1, HMGN4, HNRNPA1, HNRNPA2B1, HNRNPDL, HOXA3, HR, HSD11B1L, HSDL1, HSF2, HSF4, HSPA12A, HUWE1, HYKK, ICE1, ICE2, IDI1, IDS, IFNAR2, IFNGR2, IL11, IL11RA, IL4R, ILKAP, IMP4, INAVA, ING5, INO80B, INPP5B, INSIG1, INTS10, INTS2, INTS4, IP6K2, IQCB1, IQCJ-SCHIP1, IRF1, IRF3, ISCU, IST1, ITGA2B, ITGB4, ITPRID2, IVNS1ABP, JADE2, JAG1, JAG2, JMJD1C, KANSL2, KAT5, KAT6A, KCNAB2, KCTD6, KCTD9, KDM3B, KDM6B, KHDC4, KIAA1217, KIF12, KIF1B, KIF23, KIF2A, KIFC1, KIFC3, KLC1, KLF16, KLF5, KLF6, KLF7, KLHL18, KMT2D, KMT2E, KMT5A, KMT5B, KRABD5, KRT80, LAMA5, LARP1B, LARP6, LATS2, LBHD1, LDLR, LEMD3, LENG8, LHFPL2, LMBR1L, LMTK2, LRP10, LRP6, LRR1, LRRC28, LRRC45, LRRFIP2, LUC7L3, LURAP1L, LYSMD3, LZTS2, MADD, MANBA, MAP2K3, MAP2K6, MAP3K20, MAP3K21, MAP3K8, MAP4K3, MAP4K5, MAPK12, MAPK6, MARK2, MATCAP2, MAX, MBD1, MBP, MBTD1, MDM2, MECP2, MED13, MEF2A, MEF2B, MEF2D, MELK, MEX3D, MFF, MFHAS1, MGAT5B, MGME1, MIB2, MIDN, MIOS, MIS18BP1, MISP, MITD1, MIX23, MLLT10, MMD, MNX1, MOAP1, MORF4L2, MPHOSPH9, MROH6, MRPL2, MRPL22, MRPL50, MRPS10, MRPS18B, MSANTD3, MSH5, MSL1, MSL3, MTCL1, MTERF3, MTF2, MTFR2, MTHFD2L, MTIF2, MTIF3, MTMR1, MTMR11, MTMR14, MTRF1L, MTSS2, MVD, MYO10, N4BP2L2, NAA16, NAB1, NAB2, NADK, NADSYN1, NAE1, NAPRT, NASP, NAT14, NAXD, NBPF1, NCAPD3, NCBP3, NCK1, NCK2, NCOA5, NCOA7, NCOR2, NDEL1, NDUFA13, NDUFV2, NEDD4, NEDD4L, NEK6, NEK8, NEMF, NF1, NFAT5, NFE2L2, NFKBIZ, NFS1, NINL, NIPA2, NIPBL, NISCH, NLK, NME4, NMRK1, NOD1, NOL8, NOP14, NPAS2, NPFF, NPIPB6, NPM1, NPRL2, NR1D2, NR2C1, NR4A1, NRG1, NSD3, NT5C3A, NT5M, NUCLEOLIN, NUDT22, NUF2, NUP210, NUP50, NUP54, NUTM2B, OAS1, OGFOD3, ORC3, ORMDL1, OSMR, OXR1, PAIP1, PALLD, PAN2, PANK1, PARP6, PAXBP1, PAXIP1, PBXIP1, PCID2, PCM1, PCMTD1, PCMTD2, PCNT, PCYT2, PDE10A, PDE4D, PDE7A, PDE8A, PDLIM5, PDXDC1, PDZD8, PER2, PEX1, PEX13, PEX6, PF4, PFKFB4, PGAM5, PHACTR4, PHC2, PHF12, PHF14, PHF2, PHF20, PHF23, PHLDB2, PHPT1, PI4KB, PIDD1, PIF1, PIGA, PIGF, PIKFYVE, PIP5K1A, PKD1, PLA2G4C, PLAU, PLCXD1, PLCXD2, PLEKHA1, PLXNB2, PM20D2, PMAIP1, PNRC1, POGZ, POLG2, POLR1G, POLR2B, POLR3F, POM121, POMT1, POMT2, PPIG, PPIL3, PPIP5K2, PPM1A, PPM1B, PPP1R10, PPP1R18, PPP1R21, PPP1R35, PPP1R7, PPP1R8, PPP2R3C, PPP2R5C, PPP3R1, PPP4R3A, PPP6C, PREB, PREP, PREPL, PRKAG1, PRKCG, PRKD2, PRKD3, PRORP, PROSER1, PROSER2, PRP4K, PRPF39, PSME3IP1, PSMG1, PTAR1, PTGES3, PTHLH, PTPN3, PTPN6, PTPRJ, PUM1, PUM2, PWWP2B, PXMP2, PYGO2, PYROXD2, QRICH1, QSER1, QTRT2, R3HDM2, RAB11FIP3, RAB14, RAB22A, RALA, RALGAPB, RANGRF, RAP1B, RAP1GAP, RASA2, RASEF, RASSF1, RASSF2, RASSF3, RB1CC1, RBM10, RBM39, RBM41, RBMX, RBMX2, RBSN, RCAN1, RCOR3, REEP4, RELB, REPIN1, REV1, REV3L, RFT1, RGL2, RGS20, RHOT1, RHPN2, RIC8B, RICTOR, RIF1, RILPL1, RIMKLB, RIMOC1, RIN2, RIOK1, RIPK4, RND3, RNF145, RO60, RPL7L1, RPRD1A, RPRD1B, RPRD2, RPSA, RRN3, RSPRY1, RSRC2, RSRP1, RUSC1, RWDD3, S100A6, S100PBP, SACK1D, SACM1L, SAMD4B, SBF2, SCAF11, SCD, SCML1, SCN1B, SCO2, SCYL1, SDF2, SDHAF4, SEC16A, SEC22C, SEC61A1, SEMA4B, SEMA4F, SENP7, SERTAD3, SESN2, SETD1A, SETD2, SETD5, SETDB1, SETX, SFPQ, SGSM2, SH3BP1, SHLD1, SIK3, SIM2, SIN3B, SIPA1L3, SIRT1, SIRT6, SIRT7, SLC12A6, SLC25A14, SLC25A17, SLC25A22, SLC25A26, SLC25A29, SLC25A36, SLC25A37, SLC25A44, SLC26A11, SLC27A3, SLC29A1, SLC35B1, SLC35B3, SLC48A1, SLU7, SLX1B, SMAD6, SMARCA2, SMC4, SMC6, SMG7, SMN2, SMNDC1, SMO, SMPD4, SNIP1, SNRNP27, SNRNP70, SNRPA, SNX1, SNX4, SNX5, SOCS4, SOCS6, SP100, SP110, SPACA6, SPAG7, SPART, SPATA6L, SPDL1, SPECC1, SPG7, SPIN1, SPIN2B, SPIN3, SPRED2, SPRY2, SPTBN1, SREBF1, SREK1, SRRM1, SRRM2, SRSF1, SRSF10, SRSF4, SRSF5, SRSF9, SSH2, SSX2IP, ST3GAL5, ST7L, STAG2, STIL, STIM2, STK11, STK38L, STRN, STRN3, STRN4, STX16, STX1A, SUCO, SUGP2, SULT1A4, SUN1, SUPT20H, SUPT5H, SUPV3L1, SVIL, SYNJ2, SYVN1, TAB3, TAF1, TAF1B, TAF2, TAF3, TAF4, TANK, TAOK2, TASOR2, TBC1D10A, TBC1D10B, TBC1D14, TBC1D23, TBC1D8, TBPL1, TBX3, TCEA1, TCEA2, TCERG1, TCF20, TCF7L2, TCFL5, TEAD2, TECR, TENT2, TENT4B, TEPSIN, THAP5, THRAP3, TIA1, TIAL1, TIMCC, TINF2, TJP1, TLE4, TLN1, TMEM107, TMEM11, TMEM145, TMEM168, TMEM267, TMEM268, TMEM50B, TMEM91, TMF1, TNFAIP3, TNKS2, TNRC18, TNRC6A, TOGARAM1, TPM1, TPM2, TPRKB, TPST1, TRA2A, TRA2B, TRAFD1, TRAPPC10, TRAPPC12, TRIM11, TRIM26, TRIP12, TRIP6, TRMU, TRNT1, TRPC1, TRPM7, TSC22D4, TSEN54, TTC31, TTC32, TTC33, TTF2, TUBB3, TUT1, TVP23C, TVP23C-CDRT4, TYW3, UBAP2L, UBE2C, UBE2D1, UBE2D3, UBE2J2, UBE2Q2, UBE3B, UBR5, UBTF, UFL1, UGCG, UHRF2, UNKL, UPF2, USP10, USP12, USP3, USP34, USP36, USP42, USP47, USP6NL, USPL1, UTP14A, UVRAG, VAPA, VARS2, VCF1, VDAC2, VEGFA, VEZF1, VHL, VPS29, VPS36, VTA1, VTI1A, WAC, WARS1, WASHC1, WDR19, WDR20, WDR33, WDR35, WDR37, WDR73, WHR1, WNK1, WSB1, WTAP, WWP1, XPC, XPO1, XRCC1, YAE1, YJEFN3, YPEL5, YTHDC2, YTHDF1, YTHDF3, YWHAH, YY1AP1, ZBED5, ZBTB25, ZBTB33, ZBTB38, ZBTB5, ZC3H11A, ZC3H18, ZC3H7A, ZCCHC14, ZCCHC2, ZCCHC8, ZDHHC17, ZDHHC7, ZFP62, ZIC5, ZMIZ1, ZNF146, ZNF195, ZNF211, ZNF224, ZNF248, ZNF251, ZNF254, ZNF274, ZNF302, ZNF451, ZNF480, ZNF512B, ZNF513, ZNF530, ZNF532, ZNF544, ZNF580, ZNF638, ZNF655, ZNF668, ZNF71, ZNF746, ZNF765, ZNF775, ZNF777, ZNF821, ZNF84, ZRANB2, ZSCAN2, ZSCAN32, ZSWIM7, ZSWIM8, ZZZ3

Column: elife-55500-supp2.xlsx-WSN_12HPI-GeneID
Genes (1106): AAR2, ABCB10, ABCD4, ABRAXAS1, ACAD8, ACBD3, ACIN1, ACOX1, ACTN1, ACYP1, ADAMTS10, ADAR, ADCY3, ADGRE5, AEN, AFG2B, AGAP3, AGER, AGPAT5, AGRN, AHCTF1, AKR1B15, AKR1C2, ALDOC, ALKBH1, ALPK2, AMBRA1, AMMECR1L, AMPD2, ANGPTL4, ANKRD10, ANKRD13A, ANKRD13D, ANKRD17, ANKRD27, ANKRD28, ANKRD49, AOC3, AOPEP, AP1G1, AP3D1, APOBEC3F, APPBP2, APPL2, ARGLU1, ARHGAP12, ARID1A, ARID2, ARL14EP, ARMCX6, ARPP19, ARRDC2, ASB1, ASB7, ASNS, ASPHD1, ASXL1, ATF2, ATF7, ATG2B, ATG4A, ATL2, ATMIN, ATOSA, ATOSB, ATP5F1E, ATR, ATRX, ATXN7L1, AVIL, AVL9, AZI2, B4GALT3, B9D2, BAAT, BAIAP2L2, BAZ1A, BAZ1B, BAZ2B, BBIP1, BCCIP, BCL10, BCL2L11, BCL2L12, BCL2L13, BCL2L2-PABPN1, BCL6, BCL7A, BCLAF1, BCS1L, BDKRB2, BET1L, BICC1, BIN1, BIRC2, BIRC6, BMPR1B, BNIP1, BOD1L1, BPTF, BRD1, BRD7, BRD8, BRWD1, BSCL2, BTN2A1, BTN2A2, C11orf24, C1D, C1QTNF6, C1RL, C1orf216, C1orf52, C22orf39, C2CD5, C2orf42, C2orf76, C4orf46, C6orf141, C9orf152, C9orf85, CAAP1, CAB39, CADM4, CAMLG, CAMSAP2, CANT1, CAPN15, CARD8, CARMIL2, CASP3, CASP7, CBX4, CC2D2A, CCDC106, CCDC14, CCDC91, CCDC92, CCHCR1, CCNF, CCNL1, CCNT2, CCP110, CD44, CDC37L1, CDC5L, CDK11A, CDK16, CDK5R1, CDK5RAP2, CEBPZOS, CELF1, CENPN, CENPS-CORT, CENPV, CEP164, CEP41, CEP55, CEPT1, CERT1, CHAC2, CHD1, CHD2, CHD3, CHD9, CHERP, CHM, CHSY1, CIC, CLASP1, CLDND1, CLINT1, CLIP1, CLK1, CLK2, CMC2, CMIP, CNOT2, CNOT8, CNTNAP3, CNTNAP3B, COL27A1, COPRS, COPS3, COX11, COX20, COX5B, CPEB2, CPEB4, CPSF2, CPSF7, CPT2, CRAMP1, CREB1, CREBBP, CREM, CRLS1, CRTC2, CSNK1E, CSNK1G1, CSNK1G3, CSTPP1, CTDSPL2, CTIF, CTNNB1, CUL3, CUL9, CUZD1, CWF19L1, CXCL2, CYB561D2, CYB5D2, CYFIP2, CYLD, CYP4F3, CYRIB, CYTH1, D2HGDH, DAGLB, DAPK3, DAZAP1, DCAF10, DCAF7, DCAKD, DCUN1D4, DDA1, DDX10, DDX23, DDX3Y, DDX5, DDX50, DDX51, DENND10, DENND4C, DENR, DESI2, DGKE, DGKZ, DGLUCY, DHX16, DHX30, DHX57, DIABLO, DICER1, DIDO1, DMAC2L, DMTF1, DMXL2, DNAJB14, DNAJB6, DNAJC25, DNAJC4, DNAJC9, DNTTIP2, DOCK7, DPP8, DTX3, DUSP16, DUSP22, DYNC2LI1, DYRK1B, E2F3, E2F6, EBP, ECHDC2, EDEM3, EEF1AKMT1, EEF1D, EFCAB7, EFNA3, EFR3A, EHMT2, EIF4A2, EIF4E2, EIF4H, EIF5, ELF3, ELK3, ELMO2, ELOVL6, ELP1, EML3, ENC1, ENTREP3, EOGT, EPC1, EPC2, EPHA2, ERBB3, ERBIN, ERCC4, ERF, ERI1, ERI2, ERICH1, ERN1, ERRFI1, ERVK3-1, ESCO1, ETF1, ETV5, EXOC2, EXOC5, FAAP20, FADS3, FAM107B, FAM133B, FAM161A, FAM171B, FAM217B, FAM219B, FAM241A, FAM24B, FANCD2, FARSB, FASTKD4, FBH1, FBXL2, FBXO21, FBXO22, FBXO38, FBXO5, FBXW10B, FBXW11, FCF1, FCHO2, FGFR1OP2, FGFR3, FHIP1B, FIBCD1, FIP1L1, FIZ1, FKBP10, FLCN, FLRT3, FMR1, FNBP1L, FNBP4, FNDC3A, FNDC3B, FNIP1, FOCAD, FOSL1, FOSL2, FOXN2, FRMD8, FRS2, FRYL, FTCDNL1, FUBP1, FUBP3, FXR1, FXR2, G2E3, G3BP2, GABPB1, GABRE, GAS2L1, GATD1, GBF1, GCA, GCC2, GCN1, GEN1, GGCX, GGT1, GINS4, GIT1, GLE1, GLIS2, GLS, GLYR1, GNAI1, GOLGA8B, GOLPH3L, GORAB, GPBP1, GPCPD1, GPN2, GPX2, GRAMD1A, GRB10, GRB7, GSDMB, GSK3A, GSTM4, GTPBP1, GZF1, H2BC5, HAPLN3, HAUS2, HEATR3, HEATR5B, HECTD1, HERC2, HERC4, HGS, HIKESHI, HIP1R, HIPK1, HIPK3, HIRA, HKDC1, HLA-F, HMGB1, HMGCR, HMGCS1, HMGN4, HNRNPA1, HNRNPA2B1, HNRNPDL, HOXA3, HR, HSD11B1L, HSDL1, HSF2, HSF4, HSPA12A, HUWE1, HYKK, ICE1, ICE2, IDI1, IFNAR2, IFNGR2, IL11, IL11RA, IL4R, ILKAP, IMP4, INAVA, ING5, INO80B, INPP5B, INSIG1, INTS10, INTS2, INTS4, IP6K2, IQCB1, IRF1, IRF3, ISCU, IST1, ITGA2B, ITGB4, ITPRID2, IVNS1ABP, JADE2, JAG1, JAG2, JMJD1C, KANSL2, KAT5, KAT6A, KCNAB2, KCTD6, KCTD9, KDM3B, KDM6B, KHDC4, KIAA1217, KIF12, KIF1B, KIF23, KIF2A, KIFC1, KIFC3, KLC1, KLF16, KLF5, KLF6, KLF7, KLHL18, KMT2D, KMT2E, KMT5A, KMT5B, KRABD5, KRT80, LAMA5, LARP1B, LARP6, LATS2, LBHD1, LDLR, LEMD3, LENG8, LHFPL2, LMBR1L, LMTK2, LRP10, LRP6, LRR1, LRRC28, LRRC45, LRRFIP2, LUC7L2, LUC7L3, LURAP1L, LYSMD3, LZTS2, MADD, MANBA, MAP2K3, MAP2K6, MAP3K20, MAP3K21, MAP3K8, MAP4K3, MAP4K5, MAPK12, MAPK6, MARK2, MATCAP2, MAX, MBD1, MBP, MBTD1, MDM2, MECP2, MED13, MEF2A, MEF2D, MELK, MEX3D, MFF, MFHAS1, MGAT5B, MGME1, MIB2, MIDN, MIOS, MIS18BP1, MISP, MITD1, MIX23, MLLT10, MMD, MNX1, MOAP1, MORF4L2, MPHOSPH9, MROH6, MRPL2, MRPL22, MRPL50, MRPS10, MRPS18B, MSANTD3, MSH5, MSL1, MSL3, MTCL1, MTERF3, MTF2, MTFR2, MTHFD2L, MTIF2, MTIF3, MTMR1, MTMR11, MTMR14, MTRF1L, MTSS2, MVD, MYO10, N4BP2L2, NAA16, NAB1, NAB2, NADK, NADSYN1, NAE1, NAPRT, NASP, NAT14, NAXD, NBPF1, NCAPD3, NCBP3, NCK1, NCK2, NCOA5, NCOA7, NCOR2, NDEL1, NDUFA13, NDUFV2, NEDD4, NEDD4L, NEK6, NEK8, NEMF, NF1, NFAT5, NFE2L2, NFKBIZ, NFS1, NINL, NIPA2, NIPBL, NISCH, NLK, NME4, NMRK1, NOD1, NOL8, NOP14, NPAS2, NPFF, NPIPB12, NPIPB13, NPIPB6, NPM1, NPRL2, NR1D2, NR2C1, NR4A1, NRG1, NSD3, NT5C3A, NT5M, NUCLEOLIN, NUDT22, NUF2, NUP210, NUP50, NUP54, NUTM2B, OAS1, OGFOD3, ORC3, ORMDL1, OSMR, OXR1, PAIP1, PALLD, PAN2, PANK1, PARP6, PAXBP1, PAXIP1, PBXIP1, PCID2, PCM1, PCMTD1, PCMTD2, PCNT, PCYT2, PDE4D, PDE7A, PDE8A, PDLIM5, PDXDC1, PDZD8, PER2, PEX1, PEX13, PEX6, PF4, PFKFB4, PGAM5, PHACTR4, PHC2, PHF12, PHF14, PHF2, PHF20, PHF23, PHLDB2, PHPT1, PI4KB, PIDD1, PIF1, PIGA, PIGF, PIKFYVE, PIP5K1A, PKD1, PLA2G4C, PLAU, PLCXD1, PLCXD2, PLEKHA1, PLSCR3, PLXNB2, PM20D2, PMAIP1, PNRC1, POGZ, POLG2, POLR1G, POLR2B, POLR3F, POM121, POMT1, POMT2, PPIG, PPIL3, PPIP5K2, PPM1A, PPM1B, PPP1R10, PPP1R18, PPP1R21, PPP1R35, PPP1R7, PPP1R8, PPP2R3C, PPP2R5C, PPP3R1, PPP4R3A, PPP6C, PREB, PREP, PREPL, PRKAG1, PRKCG, PRKD2, PRKD3, PROSER1, PROSER2, PRP4K, PRPF39, PSME3IP1, PSMG1, PTAR1, PTGES3, PTHLH, PTPN3, PTPN6, PTPRJ, PUM1, PUM2, PWWP2B, PXMP2, PYGO2, PYROXD2, QRICH1, QSER1, QTRT2, R3HDM2, RAB11FIP3, RAB14, RAB22A, RALA, RALGAPB, RANGRF, RAP1B, RAP1GAP, RASA2, RASEF, RASSF1, RASSF2, RASSF3, RB1CC1, RBM10, RBM39, RBM41, RBMX, RBMX2, RBSN, RCAN1, RCOR3, REEP4, RELB, REPIN1, REV1, REV3L, RFT1, RGL2, RGS20, RHOT1, RHPN2, RIC8B, RICTOR, RIF1, RILPL1, RIMKLB, RIMOC1, RIN2, RIOK1, RIPK4, RND3, RNF145, RO60, RPL7L1, RPRD1A, RPRD1B, RPRD2, RPSA, RRN3, RSPRY1, RSRC2, RSRP1, RUSC1, RWDD3, S100A6, S100PBP, SACK1D, SACM1L, SAMD4B, SBF2, SCAF11, SCD, SCML1, SCN1B, SCYL1, SDF2, SDHAF4, SEC16A, SEC22C, SEC61A1, SEMA4B, SEMA4F, SENP7, SERTAD3, SESN2, SETD1A, SETD2, SETD5, SETDB1, SETX, SFPQ, SGSM2, SH3BP1, SHLD1, SIK3, SIM2, SIN3B, SIPA1L3, SIRT1, SIRT6, SIRT7, SLC12A6, SLC25A14, SLC25A17, SLC25A22, SLC25A26, SLC25A29, SLC25A36, SLC25A37, SLC25A44, SLC26A11, SLC27A3, SLC29A1, SLC35B1, SLC35B3, SLC48A1, SLU7, SLX1B, SMAD6, SMARCA2, SMC4, SMC6, SMG7, SMN2, SMNDC1, SMO, SMPD4, SNIP1, SNRNP27, SNRNP70, SNRPA, SNX1, SNX4, SNX5, SOCS4, SOCS6, SP100, SP110, SPACA6, SPAG7, SPART, SPATA6L, SPDL1, SPECC1, SPG7, SPIN1, SPIN2B, SPIN3, SPRED2, SPRY2, SPTBN1, SREBF1, SREK1, SRRM1, SRRM2, SRSF1, SRSF10, SRSF4, SRSF5, SRSF9, SSH2, SSX2IP, ST3GAL5, ST7L, STAG2, STIL, STIM2, STK11, STK38L, STRN, STRN3, STRN4, STX16, STX1A, SUCO, SUGP2, SULT1A4, SUN1, SUPT20H, SUPT5H, SUPV3L1, SVIL, SYNJ2, SYVN1, TAB3, TAF1, TAF1B, TAF2, TAF3, TAF4, TANK, TAOK2, TASOR2, TBC1D10A, TBC1D10B, TBC1D14, TBC1D23, TBC1D8, TBPL1, TBX3, TCEA1, TCEA2, TCERG1, TCF20, TCF7L2, TCFL5, TEAD2, TECR, TENT2, TENT4B, TEPSIN, THAP5, THRAP3, TIA1, TIAL1, TIMCC, TINF2, TJP1, TLE4, TLN1, TMEM107, TMEM11, TMEM145, TMEM168, TMEM267, TMEM268, TMEM50B, TMEM91, TMF1, TNFAIP3, TNKS2, TNRC18, TNRC6A, TOGARAM1, TPM1, TPM2, TPRKB, TPST1, TRA2A, TRA2B, TRAFD1, TRAPPC10, TRAPPC12, TRIM11, TRIM26, TRIP12, TRIP6, TRMU, TRNT1, TRPC1, TRPM7, TSC22D4, TSEN54, TTC31, TTC32, TTC33, TTF2, TUBB3, TUT1, TVP23C, TVP23C-CDRT4, TYW3, UBAP2L, UBE2C, UBE2D1, UBE2D3, UBE2J2, UBE2Q2, UBE3B, UBR5, UBTF, UFL1, UGCG, UHRF2, UNKL, UPF2, USP10, USP12, USP3, USP34, USP36, USP42, USP47, USP6NL, USPL1, UTP14A, UVRAG, VAPA, VARS2, VCF1, VDAC2, VEGFA, VEZF1, VHL, VPS29, VPS36, VTA1, VTI1A, WAC, WARS1, WASHC1, WDR19, WDR20, WDR33, WDR35, WDR37, WDR73, WHR1, WNK1, WSB1, WTAP, WWP1, XPC, XPO1, XRCC1, YAE1, YJEFN3, YPEL5, YTHDC2, YTHDF1, YTHDF3, YWHAH, YY1AP1, ZBED5, ZBTB25, ZBTB33, ZBTB38, ZBTB5, ZC3H11A, ZC3H18, ZC3H7A, ZCCHC14, ZCCHC2, ZCCHC8, ZDHHC17, ZDHHC7, ZFP62, ZIC5, ZMIZ1, ZNF146, ZNF195, ZNF211, ZNF224, ZNF248, ZNF251, ZNF254, ZNF274, ZNF302, ZNF451, ZNF480, ZNF512B, ZNF513, ZNF530, ZNF532, ZNF544, ZNF580, ZNF638, ZNF655, ZNF668, ZNF71, ZNF746, ZNF765, ZNF775, ZNF777, ZNF821, ZNF84, ZRANB2, ZSCAN2, ZSCAN32, ZSWIM7, ZSWIM8, ZZZ3
